Paper: PMC8291048
Source: Rummagene, which extracts columns of genes from supplementary tables. Genes are given as human symbols even where the study used another organism, and not in the table's order.

Column: Table_1.XLSX-Sheet1-Supplementary_Table_S1_The_proteins_interacted_with_DPYSL2_were_identified_by_combinding_co-IP_and_mass_spectrometry
Caption: Mass spectrometry analysis revealed that a total of 119 proteins physically interacted with DPYSL2 (**Supplementary Table 1**)  Click here for additional data file
Genes (106): ACTA1 ACTB AIFM1 ALDOA ANKRD52 APC2 ARSK ATAD3B ATIC CALML5 CBS CCNDBP1 CCT3 CCT5 CCT6A CCT7 CCT8 CEP152 CKAP4 CSDE1 CSTA DAAM1 DDX1 DDX17 DDX56 DHX15 DLC1 DMWD DPYSL2 EEF1A1 EEF1A2 EEF1D EIF2AK2 EIF2S1 EIF3L ENO1 ENO3 ERO1A EWSR1 FLG2 GLA HIPK1 HMX3 HNRNPA3 HNRNPAB HNRNPC HNRNPD HNRNPK HNRNPL HNRNPR HSP90AA1 HSP90AB1 HSPA1A HSPA1B HSPA1L HSPA6 HSPD1 IER3 ILF3 INTS7 ISYNA1 ITPRID2 KHDRBS1 KLK2 LAS1L MARF1 MCM5 METTL17 MYH1 MYH8 NOC4L NPM1 NUP62 NUP93 OGA PCBP1 PIP PKDREJ PKM PLEC PLPBP PLS3 POMC PPFIA2 PSMD3 PTBP1 RAD50 RELN RPN1 RPN2 RSL1D1 S100A7 S100A8 S100A9 SRSF4 SRSF5 SRSF6 SSRP1 STIP1 TKT TLN1 TTLL13 VPS13D XRCC5 YTHDF2 ZNF217
